Paper: PMC11700200
Source: Rummagene, which extracts columns of genes from supplementary tables. Genes are given as human symbols even where the study used another organism, and not in the table's order.

Column: 41598_2024_84300_MOESM1_ESM.docx-2-Gene
Genes (53): AHR, CCR10, CCR4, CCR5, CCR6, CCR7, CD27, CD28, CD38, CD4, CD58, CD69, CD8A, CTLA4, CXCR3, EOMES, FAS, FOXO4, FOXP1, FOXP3, GATA3, GZMA, IFNG, IL10, IL13, IL17A, IL2, IL21, IL22, IL25, IL26, IL2RA, IL2RB, IL4, IL5, IL7R, IL9, IRF4, ITGAE, ITGAL, KLRB1, LEF1, NCAM1, PECAM1, PRDM1, PTGDR2, RORC, SELL, STAT4, TBX21, TCF7, TGFB1, TNF

Column: 41598_2024_84300_MOESM1_ESM.docx-2-Synonyms
Genes (17): CCR4, CCR5, CCR6, CCR7, CD58, CTLA4, CXCR3, EOMES, FAS, IL2RB, ITGAE, KLRB1, NCAM1, PECAM1, PRDM1, TBX21, TGFB1

Column: 41598_2024_84300_MOESM1_ESM.docx-4-gene
Genes (10): ALG3, B3GNT6, B4GALT6, CHPF, CHST8, DPM2, HS2ST1, HS6ST3, MFNG, UST

Column: 41598_2024_84300_MOESM1_ESM.docx-5-Transcription_factor
Genes (42): ASCL2, ATF1, CTCF, EBF1, EGR1, ELK1, ETS1, FOS, FOSB, GABPA, GATA1, HNF1A, HOXB4, JUN, JUNB, JUND, KLF7, MYC, NFIC, NKX6-1, NR4A2, NR5A1, OTX1, PAX6, PAX7, PHOX2A, PITX1, PLAU, POU2F1, POU3F2, POU3F4, POU4F3, PRRX1, RBPJ, RFX1, SF1, SP1, SP4, SPDEF, TCF3, TGIF1, VSX2
